Paper: PMC5479802
Gene lists read by software from the paper's tables and supplementary files (Rummagene). Names were converted to human gene symbols, whatever the organism studied; row order is not kept.

Column: 41598_2017_Article_4296.nxml--ref_alt
Caption: The NGS results are shown in Table **3**  The NGS results of our cohortC > TMETNCOR1TSHRAPCC > GTP53A > GPIK3CAAGGAATTAA-GAGAAGC > AT > CKMT2D
Genes (7): APC, KMT2D, MET, NCOR1, PIK3CA, TP53, TSHR
